Source: Rummagene, which extracts columns of genes from supplementary tables. Genes are given as human symbols even where the study used another organism, and not in the table's order.

Genes (5): HMGCR, SCAP, SREBF1, SREBF2, TBL2
Column: 12944_2020_Article_1359.nxml--Gene
Caption: A total of 2**3**  DNA methylation level of candidate genes between two groupsHMGCRSCAPSREBF1SREBF2TBL2

Paper: PMC7433086
